Paper: PMC12647287
Gene lists read by software from the paper's tables and supplementary files (Rummagene). Names were converted to human gene symbols, whatever the organism studied; row order is not kept.

Column: 43440_2025_Article_792.nxml-Table_1-Gene
Genes (17): AIFM2, BRIP1, CAMK1, CXCL12, FZD7, GAPDH, GPC1, HMBS, HRK, ITGB8, LRP8, MPP3, PHGDH, RET, SHISA2, STC2, TDO2

Column: 43440_2025_792_MOESM1_ESM.docx-0-Gene; 43440_2025_792_MOESM1_ESM.docx-1-Gene_Protein
Genes (15): AIFM2, BRIP1, CAMK1, CXCL12, FZD7, GPC1, HRK, ITGB8, LRP8, MPP3, PHGDH, RET, SHISA2, STC2, TDO2

Column: 43440_2025_792_MOESM1_ESM.docx-0-Protein_Abbreviation
Genes (11): BRIP1, CXCL12, FZD7, GPC1, HRK, ITGB8, LRP8, MPP3, RET, SHISA2, STC2

Column: 43440_2025_792_MOESM1_ESM.docx-2-Gene_Protein; 43440_2025_792_MOESM1_ESM.docx-2-Region
Genes (9): AIFM2, BRIP1, CAMK1, CXCL12, FZD7, MPP3, RET, SHISA2, TDO2
